Paper: PMC10786880
Source: Rummagene, which extracts columns of genes from supplementary tables. Genes are given as human symbols even where the study used another organism, and not in the table's order.

Column: 41467_2024_44779_MOESM4_ESM.xlsx-HRA003320-gene_symbol
Caption: Source Data
Genes (256): ADAMTS13, ADCY7, ADK, AEBP2, AFF4, AGGF1, AHRR, AKR1A1, ANKAR, ANKRD11, ANKRD27, APLP2, ARHGAP17, ARL8B, ASH2L, ASPH, ATF6, ATM, ATP10A, ATXN7, BANP, BAZ1A, BBX, BIRC2, BLVRB, CACTIN, CAMLG, CAPG, CARHSP1, CARNMT1, CCDC134, CCDC50, CCDC66, CCHCR1, CCNB1, CD226, CD38, CD53, CDYL, CEP250, CHFR, CHSY1, CMTM3, CNOT6L, CNTRL, CNTROB, COA1, COP1, CPT1A, CREBBP, CRIM1, CSNK1G3, CTBP1, CWF19L1, DEF6, DENND4A, DHDDS, DHRS3, DNAJB6, DNMT3B, DOCK11, DOCK2, DOP1B, DPYSL2, DTL, DUSP16, E2F1, ECPAS, EDC3, EFR3A, EIF4B, ELP3, EPRS1, ESYT2, EZH2, FAM53B, FANCC, FBXO7, FCHO2, FIP1L1, FKBP5, FKBP8, FOXN2, FOXP1, GAPVD1, GLS, GMIP, GON4L, GPI, GSE1, HABP4, HDGFL3, HECTD1, HNRNPC, HP1BP3, HROB, HSPA4, HUWE1, IFI30, IFI6, ILF2, ING5, IPO11, IPO9, ITCH, ITGAL, KANSL1, KDM4C, KIF2C, KLHDC10, KLHL8, KPNA5, LONP1, LRCH1, LRP6, MAP2K4, MAP3K1, MAP3K14, MAP3K9, MARK4, MCF2L2, MCM3, METTL8, MGA, MIDEAS, MIMS1, MINDY3, MOB3A, MROH1, MRPL2, MRTFA, MTCL2, MVP, MYO9B, N4BP2L2, NAA60, NELFB, NF2, NMRAL1, NMT1, NOL12, NOP14, NSUN2, NUCB1, NUDC, NUP210, NUP35, ODF2, OGDH, OPTN, PABPC1L, PAN3, PARP8, PCMTD1, PCSK5, PEF1, PHC3, PHF14, PICALM, PIF1, PKN1, POLD1, PPM1B, PPP1R7, PPP2R5A, PRDM2, PRKAR1B, PRKCB, PRRC2B, PTP4A2, PTPN22, PTPN7, PTPRA, RAB11FIP4, RACGAP1, RANBP2, RASA3, RBL1, RBM39, RCL1, RELL1, REPS1, REXO4, RNF10, RNF144A, RRM2, RSF1, RUNX3, SCMH1, SDHAF2, SEC11A, SELENOI, SEPTIN9, SETD2, SETD3, SFI1, SFMBT2, SH3GLB1, SIRT5, SLAMF1, SLC38A1, SLC66A2, SLCO4A1, SLX4IP, STT3B, TASOR, TBC1D14, TCHP, TENT2, TIAM1, TIMELESS, TIMMDC1, TMEM106B, TP53BP2, TPCN1, TPM3, TPM4, TRA2B, TRAF3, TRAF5, TRNT1, TSN, TSPAN14, TTBK2, TTC13, UBAC2, UBAP2, UBE2D2, UBE2G1, UBE4B, UBQLN1, UBR5, UGGT1, UHRF1, URI1, USP25, USP3, UTP18, UTRN, VAPA, VASP, VWA8, WDR62, WDR74, WWP2, YPEL2, YWHAE, ZBTB11, ZC3H18, ZCCHC7, ZDBF2, ZFPM1, ZFY, ZNF142, ZNF148, ZSWIM6
